Paper: PMC5980207
Source: Rummagene, which extracts columns of genes from supplementary tables. Genes are given as human symbols even where the study used another organism, and not in the table's order.

Column: CAS-109-1282-s001.xlsx-Supplementary_Table_2-Supplementary_Table_2_Significantly_mutated_genes_in_1_340_HCC
Caption: Japanese cohort, 451 cases from TCGA, and 247 cases from a French cohort (Table **S1**)  Click here for additional data file
Genes (32): AXIN1 HNF1A ALB RB1 KEAP1 CDKN2A FGF19 CCND1 TSC1 PTEN BAP1 BRD7 EEF1A1 PIK3CA NFE2L2 ACVR2A KRAS RPS6KA3 CTNNB1 RPL22 PCF11 ARID2 KRTAP5-11 ARID1A TP53 APOB NBEA CDKN2B CDKN1A FGA ERRFI1 TSC2
